Source: Rummagene, which extracts columns of genes from supplementary tables. Genes are given as human symbols even where the study used another organism, and not in the table's order.

Genes (72): A2M, ADRB2, APOH, C3, C5, C5AR2, CACYBP, CCL19, CCL21, CCL28, CCR10, CCR4, CD1C, CD81, CKLF, CMTM6, CTSE, CX3CR1, CXCL5, CYBB, DES, EDN2, FGR, FYN, GREM2, HLA-DMA, HLA-DOB, HRAS, HRG, HSP90AB1, HSPA1A, IDO1, IL12A, IL18RAP, IL20RB, IL7R, ITK, KLRK1, LCP2, LECT2, LGR6, LTB, LTBP4, MAVS, MSR1, NDRG1, NGF, NPPA, NR0B2, OSGIN1, OXTR, PGF, PTGDS, PTN, RAC3, RBP4, ROBO3, RXRG, S100A11, S100A6, SCTR, SEMA3A, SEMA3C, TAP1, TFR2, TGFB2, TLR2, TLR8, TSHR, WFDC2, XCR1, ZC3HAV1L
Column: 41598_2024_78467_MOESM1_ESM.docx-1-Genes

Paper: PMC11541849
